Paper: PMC8452955
Gene lists read by software from the paper's tables and supplementary files (Rummagene). Names were converted to human gene symbols, whatever the organism studied; row order is not kept.

Column: Table_2.DOCX-0-Supplementary_Table_S2_The_list_of_all_the_relevant_genes_in_skeletal_dysplasia_panel
Caption: array (SureSelect Reagent kit; Agilent Technologies, Santa Clara, CA, United States) containing 322 genes (**Supplementary Table 2**)  The list of all the relevant genes in skeletal dysplasia panel  Click here for additional data file
Genes (319): ACAN, ACP5, ACVR1, ADAMTS10, ADAMTS17, ADAMTSL2, AGA, AGPS, AKT1, ALPL, ALX1, ALX3, ALX4, AMER1, ANKH, ANO5, ANTXR2, ARHGAP31, ARSB, ARSL, ATP6V0A2, B3GALT6, B4GALT7, BHLHA9, BMP1, BMP2, BMPER, BMPR1B, BPNT2, CA2, CANT1, CASR, CC2D2A, CCDC8, CCN2, CCN6, CCNQ, CDC6, CDH3, CDKN1C, CDT1, CEP290, CHST14, CHST3, CHSY1, CILK1, CKAP2L, CKAP4, CLCN5, CLCN7, COG1, COL10A1, COL11A1, COL11A2, COL1A1, COL1A2, COL2A1, COL9A1, COL9A2, COL9A3, COMP, CREB3L1, CREBBP, CRTAP, CTSA, CTSK, CUL7, DDR2, DHCR24, DHODH, DLL3, DLX3, DLX5, DLX6, DMP1, DOCK6, DVL1, DYM, DYNC2H1, DYNC2I2, EBP, EFNB1, EFTUD2, EIF2AK3, ENPP1, EOGT, EP300, ERF, ESCO2, EVC, EVC2, EXT1, EXT2, EZH2, FAM111A, FAM20C, FBLN1, FBN1, FBN2, FERMT3, FGF10, FGF16, FGF23, FGF9, FGFR1, FGFR2, FGFR3, FIG4, FKBP10, FLNA, FLNB, FMN1, FUCA1, FZD2, GALNS, GALNT3, GDF3, GDF5, GDF6, GJA1, GLB1, GLI3, GNAS, GNPTAB, GNPTG, GNS, GORAB, GPC6, GPX4, GREM1, GUSB, HDAC4, HDAC8, HES7, HGSNAT, HOXA11, HOXA13, HOXD13, HPGD, HSPG2, IDH1, IDH2, IDS, IDUA, IFITM5, IFT122, IFT140, IFT172, IFT43, IFT80, IHH, IKBKG, IL1RN, INPPL1, KAT6B, KIF22, KIF7, LBR, LEMD3, LFNG, LIFR, LMBR1, LMNA, LMX1B, LONP1, LPIN2, LRP4, LRP5, LTBP2, LTBP3, MAFB, MAN2B1, MAN2C1, MANBA, MATN3, MEGF8, MEOX1, MESP2, MGP, MKS1, MMP13, MMP2, MMP9, MNX1, MSX2, MYCN, NAGLU, NEK1, NEU1, NF1, NFIX, NIPBL, NKX3-2, NLRP3, NOG, NOTCH2, NPPC, NPR2, NSD1, NSDHL, OBSL1, OFD1, ORC1, ORC4, ORC6, OSTM1, P3H1, P4HB, PAM16, PAPSS2, PCNT, PCYT1A, PDE3A, PDE4D, PEX7, PHEX, PIGV, PIK3CA, PITX1, PLEKHM1, PLOD2, PLS3, POLR1C, POLR1D, POP1, POR, PPIB, PRKAR1A, PTDSS1, PTH1R, PTHLH, PTPN11, PYCR1, RAB23, RAB33B, RAD21, RASGRP2, RBM8A, RBPJ, RECQL4, ROR2, RPGRIP1L, RUNX2, SALL1, SALL4, SBDS, SEC24D, SERPINF1, SERPINH1, SETD2, SF3B4, SGSH, SH3BP2, SH3PXD2B, SHOX, SKI, SLC17A5, SLC26A2, SLC29A3, SLC34A3, SLC35D1, SLC39A13, SLCO2A1, SLCO5A1, SMAD3, SMAD4, SMARCAL1, SMC1A, SMC3, SNRPB, SNX10, SOST, SOX9, SP7, SULF1, SUMF1, TBCE, TBX15, TBX3, TBX4, TBX5, TBX6, TBXAS1, TCF12, TCIRG1, TCOF1, TCTN3, TGDS, TGFB1, TGFB2, TGFBR1, TGFBR2, THPO, TMEM216, TMEM38B, TMEM67, TNFRSF11A, TNFRSF11B, TNFSF11, TP63, TRAPPC2, TREM2, TRIP11, TRPS1, TRPV4, TTC21B, TWIST1, TYROBP, WDR19, WDR35, WNT1, WNT10B, WNT3, WNT5A, WNT6, WNT7A, XYLT1, XYLT2, ZMPSTE24

Column: fcell-09-715042.nxml--Gene
Caption: remaining 75 probands, we found that 19 (25%) had their diagnoses modified after sequencing (**Table 3**)  Pathogenic variants in the 19 probands with modified molecular diagnosesFGFR3COL10A1COMPGALNSIFITM5COL1A1COL2A1TGFβ-1TGFβ-2ARSEWISP3
Genes (9): ARSL, CCN6, COL10A1, COL1A1, COL2A1, COMP, FGFR3, GALNS, IFITM5

Column: Table_1.XLSX-table_S1-Unnamed_8
Caption: TES. The demographics, phenotype descriptions, and genetic tests are summarized in Figure 1 and **Supplementary Table 1**  Demographic characteristics and variants information of 223 probands  Click here for additional data file
Genes (52): ACAN, ACVR1, ALPL, ARSL, BMP1, CCN6, CLCN5, CLCN7, COG7, COL10A1, COL1A1, COL1A2, COL2A1, COL9A3, COMP, CRTAP, CTSK, DMP1, EVC2, FGFR3, FKBP10, FLNB, GALNS, GDF5, GLI3, GNPTAB, HGSNAT, HOXD13, HSPG2, IFITM5, KIF22, LEMD3, LRP5, MAN2B1, MMP13, NOTCH2, NPR2, P4HB, PHEX, PLS3, RUNX2, SBF2, SEC24D, SLC26A2, SLC34A3, SLC4A1, SLCO2A1, TCIRG1, TGFB1, TGFB2, TMEM38B, TRPV4
